Paper: PMC3616517
Gene lists read by software from the paper's tables and supplementary files (Rummagene). Names were converted to human gene symbols, whatever the organism studied; row order is not kept.

Column: cit021.nxml--Locus
Caption: We undertook χ**2**  Logistic Regression Analysis for 5 Human Leukocyte Antigen Loci in All Patients With Nevirapine-Induced HypersensitivityAll HSRHLA-AHLA-BHLA-CHLA-DQB1HLA-DRB1
Genes (5): HLA-B HLA-A HLA-C HLA-DRB1 HLA-DQB1
